Paper: PMC7665025
Source: Rummagene, which extracts columns of genes from supplementary tables. Genes are given as human symbols even where the study used another organism, and not in the table's order.

Column: 41598_2020_76689_MOESM1_ESM.xlsx-G01M-Ensembl_Gene_ID
Caption: consideration to an aligned condition with a probability density distribution close to the normal (**A**)  Supplementary Information 1
Genes (34): A1BG, A2M, AFM, AGT, AHSG, ALB, AMBP, APOA1, APOA2, APOB, APOC1, APOC3, APOE, APOH, C3, CFH, CLU, CP, F2, GC, HBB, HPX, ITIH1, ITIH2, ITIH4, KNG1, ORM1, ORM2, PLG, SERPINA1, SERPINA3, SERPINF2, TF, VTN

Column: 41598_2020_76689_MOESM1_ESM.xlsx-G01M-Gene_Name
Caption: consideration to an aligned condition with a probability density distribution close to the normal (**A**)  Supplementary Information 1
Genes (35): A1BG, A2M, AFM, AGT, AHSG, ALB, AMBP, APOA1, APOA2, APOB, APOC1, APOC3, APOE, APOH, C3, CFB, CFH, CLU, CP, F2, GC, HBB, HPX, ITIH1, ITIH2, ITIH4, KNG1, ORM1, ORM2, PLG, SERPINA1, SERPINA3, SERPINF2, TF, VTN

Column: 41598_2020_76689_MOESM1_ESM.xlsx-G02M-Ensembl_Gene_ID
Caption: consideration to an aligned condition with a probability density distribution close to the normal (**A**)  Supplementary Information 1
Genes (40): A1BG, A2M, AFM, AGT, AHSG, ALB, AMBP, APOA1, APOA2, APOA4, APOB, APOC3, APOE, APOH, APOL1, AZGP1, C3, C4BPA, C9, CFH, CP, F2, HP, HPX, ITIH1, ITIH2, ITIH4, JCHAIN, KNG1, LRG1, ORM1, ORM2, PLG, PSG1, RBP4, SAA4, SERPINA1, SHBG, TF, VTN

Column: 41598_2020_76689_MOESM1_ESM.xlsx-G02M-Gene_Name
Caption: consideration to an aligned condition with a probability density distribution close to the normal (**A**)  Supplementary Information 1
Genes (41): A1BG, A2M, AFM, AGT, AHSG, ALB, AMBP, APOA1, APOA2, APOA4, APOB, APOC3, APOE, APOH, APOL1, AZGP1, C3, C4BPA, C9, CFB, CFH, CP, F2, HP, HPX, ITIH1, ITIH2, ITIH4, JCHAIN, KNG1, LRG1, ORM1, ORM2, PLG, PSG1, RBP4, SAA4, SERPINA1, SHBG, TF, VTN

Column: 41598_2020_76689_MOESM1_ESM.xlsx-G03M-Ensembl_Gene_ID
Caption: consideration to an aligned condition with a probability density distribution close to the normal (**A**)  Supplementary Information 1
Genes (39): A1BG, A2M, AGT, AHSG, ALB, AMBP, APCS, APOA1, APOA2, APOB, APOC1, APOC3, APOE, APOH, APOL1, C3, C4BPA, C9, CFH, CLU, CP, F2, GC, HBA1, HBB, HP, HPX, ITIH1, ITIH2, ITIH4, JCHAIN, KNG1, ORM1, ORM2, PLG, SERPINA1, SERPINA3, TF, VTN

Column: 41598_2020_76689_MOESM1_ESM.xlsx-G03M-Gene_Name
Caption: consideration to an aligned condition with a probability density distribution close to the normal (**A**)  Supplementary Information 1
Genes (40): A1BG, A2M, AGT, AHSG, ALB, AMBP, APCS, APOA1, APOA2, APOB, APOC1, APOC3, APOE, APOH, APOL1, C3, C4BPA, C9, CFB, CFH, CLU, CP, F2, GC, HBA1, HBB, HP, HPX, ITIH1, ITIH2, ITIH4, JCHAIN, KNG1, ORM1, ORM2, PLG, SERPINA1, SERPINA3, TF, VTN

Column: 41598_2020_76689_MOESM1_ESM.xlsx-G04M-Ensembl_Gene_ID
Caption: consideration to an aligned condition with a probability density distribution close to the normal (**A**)  Supplementary Information 1
Genes (38): A1BG, A2M, AFM, AGT, AHSG, ALB, AMBP, APOA1, APOA2, APOB, APOC1, APOC3, APOE, APOL1, C3, CFH, CLU, CP, F2, GC, HBA1, HBB, HP, HPX, ITIH1, ITIH2, ITIH4, JCHAIN, KNG1, ORM1, ORM2, PLG, PON1, SERPINA1, SERPINA3, SERPING1, TF, VTN

Column: 41598_2020_76689_MOESM1_ESM.xlsx-G04M-Gene_Name
Caption: consideration to an aligned condition with a probability density distribution close to the normal (**A**)  Supplementary Information 1
Genes (39): A1BG, A2M, AFM, AGT, AHSG, ALB, AMBP, APOA1, APOA2, APOB, APOC1, APOC3, APOE, APOL1, C3, CFB, CFH, CLU, CP, F2, GC, HBA1, HBB, HP, HPX, ITIH1, ITIH2, ITIH4, JCHAIN, KNG1, ORM1, ORM2, PLG, PON1, SERPINA1, SERPINA3, SERPING1, TF, VTN

Column: 41598_2020_76689_MOESM1_ESM.xlsx-G06M-Ensembl_Gene_ID
Caption: consideration to an aligned condition with a probability density distribution close to the normal (**A**)  Supplementary Information 1
Genes (38): A1BG, A2M, AGT, AHSG, ALB, AMBP, APOA1, APOA2, APOB, APOC1, APOC3, APOE, APOH, AZGP1, C3, CFH, CLU, CP, F2, GC, HBA1, HPX, ITIH1, ITIH2, ITIH4, KNG1, LRG1, NEB, ORM1, ORM2, PLG, RBP4, SERPINA1, SERPINA3, SERPING1, TF, TTR, VTN

Column: 41598_2020_76689_MOESM1_ESM.xlsx-G06M-Gene_Name
Caption: consideration to an aligned condition with a probability density distribution close to the normal (**A**)  Supplementary Information 1
Genes (39): A1BG, A2M, AGT, AHSG, ALB, AMBP, APOA1, APOA2, APOB, APOC1, APOC3, APOE, APOH, AZGP1, C3, CFB, CFH, CLU, CP, F2, GC, HBA1, HPX, ITIH1, ITIH2, ITIH4, KNG1, LRG1, NEB, ORM1, ORM2, PLG, RBP4, SERPINA1, SERPINA3, SERPING1, TF, TTR, VTN

Column: 41598_2020_76689_MOESM1_ESM.xlsx-G07M-Ensembl_Gene_ID
Caption: consideration to an aligned condition with a probability density distribution close to the normal (**A**)  Supplementary Information 1
Genes (46): A1BG, A2M, AGT, AHSG, ALB, AMBP, APCS, APOA1, APOA2, APOA4, APOB, APOC1, APOC3, APOE, APOH, APOL1, AZGP1, C3, C5, CFH, CLU, CP, F2, GC, HBB, HP, HPX, HRG, ITIH1, ITIH2, ITIH4, JCHAIN, KNG1, LRG1, ORM1, ORM2, PLG, PON1, PZP, RBP4, SERPINA1, SERPINA3, SHBG, TF, TTR, VTN

Column: 41598_2020_76689_MOESM1_ESM.xlsx-G07M-Gene_Name
Caption: consideration to an aligned condition with a probability density distribution close to the normal (**A**)  Supplementary Information 1
Genes (47): A1BG, A2M, AGT, AHSG, ALB, AMBP, APCS, APOA1, APOA2, APOA4, APOB, APOC1, APOC3, APOE, APOH, APOL1, AZGP1, C3, C5, CFB, CFH, CLU, CP, F2, GC, HBB, HP, HPX, HRG, ITIH1, ITIH2, ITIH4, JCHAIN, KNG1, LRG1, ORM1, ORM2, PLG, PON1, PZP, RBP4, SERPINA1, SERPINA3, SHBG, TF, TTR, VTN

Column: 41598_2020_76689_MOESM1_ESM.xlsx-G08M-Ensembl_Gene_ID
Caption: consideration to an aligned condition with a probability density distribution close to the normal (**A**)  Supplementary Information 1
Genes (40): A1BG, A2M, AFM, AGT, AHSG, ALB, AMBP, APCS, APOA1, APOA2, APOB, APOC1, APOC3, APOE, APOH, APOL1, C3, C9, CFH, CLU, CP, F2, GC, HBB, HP, HPX, ITIH1, ITIH2, ITIH4, JCHAIN, KNG1, ORM1, ORM2, PLG, SERPINA1, SERPINA3, SHBG, TF, TTR, VTN

Column: 41598_2020_76689_MOESM1_ESM.xlsx-G08M-Gene_Name
Caption: consideration to an aligned condition with a probability density distribution close to the normal (**A**)  Supplementary Information 1
Genes (41): A1BG, A2M, AFM, AGT, AHSG, ALB, AMBP, APCS, APOA1, APOA2, APOB, APOC1, APOC3, APOE, APOH, APOL1, C3, C9, CFB, CFH, CLU, CP, F2, GC, HBB, HP, HPX, ITIH1, ITIH2, ITIH4, JCHAIN, KNG1, ORM1, ORM2, PLG, SERPINA1, SERPINA3, SHBG, TF, TTR, VTN

Column: 41598_2020_76689_MOESM1_ESM.xlsx-G09M-Ensembl_Gene_ID
Caption: consideration to an aligned condition with a probability density distribution close to the normal (**A**)  Supplementary Information 1
Genes (56): A1BG, A2M, AFM, AGT, AHSG, ALB, AMBP, APOA1, APOA2, APOA4, APOB, APOC1, APOC2, APOC3, APOC4, APOE, APOH, APOL1, AZGP1, C3, C9, CFH, CLU, CP, F2, FN1, GC, HBB, HP, HPX, IGFALS, ITIH1, ITIH2, ITIH4, JCHAIN, KNG1, KRT1, LGALS3BP, LRG1, NEB, ORM1, ORM2, PLG, PON1, PSG1, RBP4, SERPINA1, SERPINA3, SERPINA6, SERPINC1, SERPINF2, SERPING1, SHBG, TF, TTR, VTN

Column: 41598_2020_76689_MOESM1_ESM.xlsx-G09M-Gene_Name
Caption: consideration to an aligned condition with a probability density distribution close to the normal (**A**)  Supplementary Information 1
Genes (57): A1BG, A2M, AFM, AGT, AHSG, ALB, AMBP, APOA1, APOA2, APOA4, APOB, APOC1, APOC2, APOC3, APOC4, APOE, APOH, APOL1, AZGP1, C3, C9, CFB, CFH, CLU, CP, F2, FN1, GC, HBB, HP, HPX, IGFALS, ITIH1, ITIH2, ITIH4, JCHAIN, KNG1, KRT1, LGALS3BP, LRG1, NEB, ORM1, ORM2, PLG, PON1, PSG1, RBP4, SERPINA1, SERPINA3, SERPINA6, SERPINC1, SERPINF2, SERPING1, SHBG, TF, TTR, VTN

Column: 41598_2020_76689_MOESM1_ESM.xlsx-G10M-Ensembl_Gene_ID
Caption: consideration to an aligned condition with a probability density distribution close to the normal (**A**)  Supplementary Information 1
Genes (56): A1BG, A2M, AFM, AGT, AHSG, ALB, AMBP, APCS, APOA1, APOA2, APOA4, APOB, APOC1, APOC3, APOC4, APOE, APOH, APOL1, AZGP1, C3, C4BPA, C9, CFH, CLU, CP, F2, FN1, GC, HBA1, HBB, HP, HPR, HPX, IGFALS, ITIH1, ITIH2, ITIH4, JCHAIN, KNG1, LRG1, NEB, ORM1, ORM2, PLG, RBP4, SAA1, SAA4, SERPINA1, SERPINA3, SERPINC1, SERPINF2, SERPING1, SHBG, TF, TTR, VTN

Column: 41598_2020_76689_MOESM1_ESM.xlsx-G10M-Gene_Name
Caption: consideration to an aligned condition with a probability density distribution close to the normal (**A**)  Supplementary Information 1
Genes (57): A1BG, A2M, AFM, AGT, AHSG, ALB, AMBP, APCS, APOA1, APOA2, APOA4, APOB, APOC1, APOC3, APOC4, APOE, APOH, APOL1, AZGP1, C3, C4BPA, C9, CFB, CFH, CLU, CP, F2, FN1, GC, HBA1, HBB, HP, HPR, HPX, IGFALS, ITIH1, ITIH2, ITIH4, JCHAIN, KNG1, LRG1, NEB, ORM1, ORM2, PLG, RBP4, SAA1, SAA4, SERPINA1, SERPINA3, SERPINC1, SERPINF2, SERPING1, SHBG, TF, TTR, VTN

Column: 41598_2020_76689_MOESM1_ESM.xlsx-G01P-Ensembl_Gene_ID
Caption: consideration to an aligned condition with a probability density distribution close to the normal (**A**)  Supplementary Information 1
Genes (69): A1BG, A2M, AFM, AFP, AGT, AHSG, ALB, AMBP, APOA1, APOA2, APOA4, APOB, APOC1, APOC2, APOC3, APOD, APOE, APOH, AZGP1, C1QC, C1S, C3, C5, C6, C7, CFH, CLU, CP, CPN2, F12, F2, FBLN1, FN1, GC, GSN, HBA1, HBB, HBG1, HBG2, HPX, HRG, IGLL1, ITIH1, ITIH2, ITIH3, ITIH4, KNG1, KRT1, LUM, ORM1, ORM2, PF4, PGLYRP2, PLG, PPBP, RBP4, SAA4, SERPINA1, SERPINA3, SERPINA4, SERPINA6, SERPINA7, SERPINC1, SERPIND1, SERPINF2, SERPING1, TF, TTR, VTN

Column: 41598_2020_76689_MOESM1_ESM.xlsx-G01P-Gene_Name
Caption: consideration to an aligned condition with a probability density distribution close to the normal (**A**)  Supplementary Information 1
Genes (73): A1BG, A2M, AFM, AFP, AGT, AHSG, ALB, AMBP, APOA1, APOA2, APOA4, APOB, APOC1, APOC2, APOC3, APOD, APOE, APOH, APOM, AZGP1, C1QC, C1S, C3, C4B, C5, C6, C7, CFB, CFH, CLU, CP, CPN2, F12, F2, FBLN1, FN1, GC, GSN, HBA1, HBB, HBG1, HBG2, HPX, HRG, IGLL1, ITIH1, ITIH2, ITIH3, ITIH4, KNG1, KRT1, LUM, ORM1, ORM2, PF4, PGLYRP2, PLG, PPBP, RBP4, SAA4, SERPINA1, SERPINA3, SERPINA4, SERPINA6, SERPINA7, SERPINC1, SERPIND1, SERPINF1, SERPINF2, SERPING1, TF, TTR, VTN

Column: 41598_2020_76689_MOESM1_ESM.xlsx-G02P-Ensembl_Gene_ID
Caption: consideration to an aligned condition with a probability density distribution close to the normal (**A**)  Supplementary Information 1
Genes (76): A1BG, A2M, AFM, AFP, AGT, AHSG, ALB, AMBP, APOA1, APOA2, APOA4, APOB, APOC1, APOC2, APOC3, APOD, APOE, APOH, AZGP1, C1QC, C1R, C1S, C3, C5, C6, C7, CFH, CFI, CLEC3B, CLU, CP, CPN2, CST3, F2, FBLN1, FGA, FN1, GC, GSN, HBA1, HBB, HBG1, HBG2, HPX, HRG, IGFALS, IGLL1, ITIH1, ITIH2, ITIH3, ITIH4, KNG1, LGALS3BP, LUM, ORM1, ORM2, PF4, PGLYRP2, PLG, PPBP, RBP4, SAA4, SERPINA1, SERPINA3, SERPINA4, SERPINA6, SERPINA7, SERPINC1, SERPIND1, SERPINF2, SERPING1, TF, THBS1, TTR, VTN, VWF

Column: 41598_2020_76689_MOESM1_ESM.xlsx-G02P-Gene_Name
Caption: consideration to an aligned condition with a probability density distribution close to the normal (**A**)  Supplementary Information 1
Genes (81): A1BG, A2M, AFM, AFP, AGT, AHSG, ALB, AMBP, APOA1, APOA2, APOA4, APOB, APOC1, APOC2, APOC3, APOD, APOE, APOH, APOM, AZGP1, C1QC, C1R, C1S, C3, C4A, C4B, C5, C6, C7, CFB, CFH, CFI, CLEC3B, CLU, CP, CPN2, CST3, F2, FBLN1, FGA, FN1, GC, GSN, HBA1, HBB, HBG1, HBG2, HPX, HRG, IGFALS, IGLL1, ITIH1, ITIH2, ITIH3, ITIH4, KNG1, LGALS3BP, LUM, ORM1, ORM2, PF4, PGLYRP2, PLG, PPBP, RBP4, SAA4, SERPINA1, SERPINA3, SERPINA4, SERPINA6, SERPINA7, SERPINC1, SERPIND1, SERPINF1, SERPINF2, SERPING1, TF, THBS1, TTR, VTN, VWF

Column: 41598_2020_76689_MOESM1_ESM.xlsx-G03P-Ensembl_Gene_ID
Caption: consideration to an aligned condition with a probability density distribution close to the normal (**A**)  Supplementary Information 1
Genes (74): A1BG, A2M, AFM, AFP, AGT, AHSG, ALB, AMBP, APOA1, APOA2, APOA4, APOB, APOC1, APOC2, APOC3, APOD, APOE, APOH, AZGP1, C1QC, C1S, C3, C5, C6, C7, CFH, CFI, CLEC3B, CLU, CP, CPN2, F2, FBLN1, FGA, FN1, GC, GSN, HBA1, HBB, HBG1, HBG2, HPX, HRG, IGFALS, IGLL1, ITIH1, ITIH2, ITIH3, ITIH4, KNG1, LRG1, LUM, ORM1, ORM2, PF4, PGLYRP2, PLG, PON1, PPBP, RBP4, SAA4, SERPINA1, SERPINA3, SERPINA4, SERPINA6, SERPINA7, SERPINC1, SERPIND1, SERPINF2, SERPING1, TF, THBS1, TTR, VTN

Column: 41598_2020_76689_MOESM1_ESM.xlsx-G03P-Gene_Name
Caption: consideration to an aligned condition with a probability density distribution close to the normal (**A**)  Supplementary Information 1
Genes (78): A1BG, A2M, AFM, AFP, AGT, AHSG, ALB, AMBP, APOA1, APOA2, APOA4, APOB, APOC1, APOC2, APOC3, APOD, APOE, APOH, APOM, AZGP1, C1QC, C1S, C3, C4B, C5, C6, C7, CFB, CFH, CFI, CLEC3B, CLU, CP, CPN2, F2, FBLN1, FGA, FN1, GC, GSN, HBA1, HBB, HBG1, HBG2, HPX, HRG, IGFALS, IGLL1, ITIH1, ITIH2, ITIH3, ITIH4, KNG1, LRG1, LUM, ORM1, ORM2, PF4, PGLYRP2, PLG, PON1, PPBP, RBP4, SAA4, SERPINA1, SERPINA3, SERPINA4, SERPINA6, SERPINA7, SERPINC1, SERPIND1, SERPINF1, SERPINF2, SERPING1, TF, THBS1, TTR, VTN

Column: 41598_2020_76689_MOESM1_ESM.xlsx-G04P-Ensembl_Gene_ID
Caption: consideration to an aligned condition with a probability density distribution close to the normal (**A**)  Supplementary Information 1
Genes (73): A1BG, A2M, AFM, AGT, AHSG, ALB, AMBP, APOA1, APOA2, APOA4, APOB, APOC2, APOC3, APOD, APOE, APOH, AZGP1, C1QB, C1QC, C1R, C1S, C3, C5, C6, C7, CFH, CFI, CLEC3B, CLU, CP, CPN2, F2, FBLN1, FGA, FN1, GC, GSN, HBA1, HBB, HBG1, HPX, HRG, IGFALS, IGLL1, ITIH1, ITIH2, ITIH3, ITIH4, KNG1, LGALS3BP, LRG1, LUM, ORM1, ORM2, PF4, PGLYRP2, PLG, PPBP, RBP4, SAA4, SERPINA1, SERPINA3, SERPINA4, SERPINA6, SERPINA7, SERPINC1, SERPIND1, SERPINF2, SERPING1, TF, THBS1, TTR, VTN

Column: 41598_2020_76689_MOESM1_ESM.xlsx-G04P-Gene_Name
Caption: consideration to an aligned condition with a probability density distribution close to the normal (**A**)  Supplementary Information 1
Genes (78): A1BG, A2M, AFM, AGT, AHSG, ALB, AMBP, APOA1, APOA2, APOA4, APOB, APOC2, APOC3, APOD, APOE, APOH, APOM, AZGP1, C1QB, C1QC, C1R, C1S, C3, C4A, C4B, C5, C6, C7, CFB, CFH, CFI, CLEC3B, CLU, CP, CPN2, F2, FBLN1, FGA, FN1, GC, GSN, HBA1, HBB, HBG1, HPX, HRG, IGFALS, IGLL1, ITIH1, ITIH2, ITIH3, ITIH4, KNG1, LGALS3BP, LRG1, LUM, ORM1, ORM2, PF4, PGLYRP2, PLG, PPBP, RBP4, SAA4, SERPINA1, SERPINA3, SERPINA4, SERPINA6, SERPINA7, SERPINC1, SERPIND1, SERPINF1, SERPINF2, SERPING1, TF, THBS1, TTR, VTN

Column: 41598_2020_76689_MOESM1_ESM.xlsx-G06P-Ensembl_Gene_ID
Caption: consideration to an aligned condition with a probability density distribution close to the normal (**A**)  Supplementary Information 1
Genes (76): A1BG, A2M, AFM, AGT, AHSG, ALB, AMBP, APOA1, APOA2, APOA4, APOB, APOC1, APOC2, APOC3, APOD, APOE, APOH, AZGP1, C1QA, C1QB, C1QC, C1S, C3, C5, C6, C7, CFH, CFI, CLU, CP, CPN2, F12, F2, FBLN1, FGA, FN1, GC, GSN, HBA1, HBB, HBG1, HBG2, HPX, HRG, IGFALS, IGLL1, ITIH1, ITIH2, ITIH3, ITIH4, KNG1, KRT1, LRG1, LUM, NEB, ORM1, ORM2, PF4, PGLYRP2, PLG, PPBP, RBP4, SAA4, SERPINA1, SERPINA3, SERPINA4, SERPINA6, SERPINA7, SERPINC1, SERPIND1, SERPINF2, SERPING1, TF, THBS1, TTR, VTN

Column: 41598_2020_76689_MOESM1_ESM.xlsx-G06P-Gene_Name
Caption: consideration to an aligned condition with a probability density distribution close to the normal (**A**)  Supplementary Information 1
Genes (81): A1BG, A2M, AFM, AGT, AHSG, ALB, AMBP, APOA1, APOA2, APOA4, APOB, APOC1, APOC2, APOC3, APOD, APOE, APOH, APOM, AZGP1, C1QA, C1QB, C1QC, C1S, C3, C4A, C4B, C5, C6, C7, CFB, CFH, CFI, CLU, CP, CPN2, F12, F2, FBLN1, FGA, FN1, GC, GSN, HBA1, HBB, HBG1, HBG2, HPX, HRG, IGFALS, IGLL1, ITIH1, ITIH2, ITIH3, ITIH4, KNG1, KRT1, LRG1, LUM, NEB, ORM1, ORM2, PF4, PGLYRP2, PLG, PPBP, RBP4, SAA4, SERPINA1, SERPINA3, SERPINA4, SERPINA6, SERPINA7, SERPINC1, SERPIND1, SERPINF1, SERPINF2, SERPING1, TF, THBS1, TTR, VTN

Column: 41598_2020_76689_MOESM1_ESM.xlsx-G07P-Ensembl_Gene_ID
Caption: consideration to an aligned condition with a probability density distribution close to the normal (**A**)  Supplementary Information 1
Genes (76): A1BG, A2M, AFM, AFP, AGT, AHSG, ALB, AMBP, APOA1, APOA2, APOA4, APOB, APOC1, APOC2, APOC3, APOD, APOE, APOH, AZGP1, C1QA, C1QB, C1QC, C1R, C1S, C3, C5, C6, C7, CFH, CLU, CP, CPN2, CST3, F2, FBLN1, FGA, FN1, GC, GSN, HBA1, HBB, HBG1, HBG2, HPX, HRG, IGLL1, ITIH1, ITIH2, ITIH3, ITIH4, KNG1, LGALS3BP, LRG1, LUM, ORM1, ORM2, PF4, PGLYRP2, PLG, PPBP, RBP4, SAA4, SERPINA1, SERPINA3, SERPINA4, SERPINA6, SERPINA7, SERPINC1, SERPIND1, SERPINF2, SERPING1, TF, THBS1, TTR, VTN, VWF

Column: 41598_2020_76689_MOESM1_ESM.xlsx-G07P-Gene_Name
Caption: consideration to an aligned condition with a probability density distribution close to the normal (**A**)  Supplementary Information 1
Genes (81): A1BG, A2M, AFM, AFP, AGT, AHSG, ALB, AMBP, APOA1, APOA2, APOA4, APOB, APOC1, APOC2, APOC3, APOD, APOE, APOH, APOM, AZGP1, C1QA, C1QB, C1QC, C1R, C1S, C3, C4A, C4B, C5, C6, C7, CFB, CFH, CLU, CP, CPN2, CST3, F2, FBLN1, FGA, FN1, GC, GSN, HBA1, HBB, HBG1, HBG2, HPX, HRG, IGLL1, ITIH1, ITIH2, ITIH3, ITIH4, KNG1, LGALS3BP, LRG1, LUM, ORM1, ORM2, PF4, PGLYRP2, PLG, PPBP, RBP4, SAA4, SERPINA1, SERPINA3, SERPINA4, SERPINA6, SERPINA7, SERPINC1, SERPIND1, SERPINF1, SERPINF2, SERPING1, TF, THBS1, TTR, VTN, VWF

Column: 41598_2020_76689_MOESM1_ESM.xlsx-G08P-Ensembl_Gene_ID
Caption: consideration to an aligned condition with a probability density distribution close to the normal (**A**)  Supplementary Information 1
Genes (76): A1BG, A2M, AFM, AFP, AGT, AHSG, ALB, AMBP, APOA1, APOA2, APOA4, APOB, APOC1, APOC2, APOC3, APOD, APOE, APOH, AZGP1, C1QB, C1QC, C1S, C3, C5, C6, C7, CFH, CFI, CLU, CP, CPN2, F12, F2, FBLN1, FGA, FN1, GC, GSN, HBA1, HBB, HBG1, HBG2, HPX, HRG, IGLL1, ITIH1, ITIH2, ITIH3, ITIH4, KNG1, KRT1, KRT9, LUM, ORM1, ORM2, PF4, PGLYRP2, PI16, PLG, PPBP, PRDX2, RBP4, SAA4, SERPINA1, SERPINA3, SERPINA4, SERPINA6, SERPINA7, SERPINC1, SERPIND1, SERPINF2, SERPING1, TF, THBS1, TTR, VTN

Column: 41598_2020_76689_MOESM1_ESM.xlsx-G08P-Gene_Name
Caption: consideration to an aligned condition with a probability density distribution close to the normal (**A**)  Supplementary Information 1
Genes (81): A1BG, A2M, AFM, AFP, AGT, AHSG, ALB, AMBP, APOA1, APOA2, APOA4, APOB, APOC1, APOC2, APOC3, APOD, APOE, APOH, APOM, AZGP1, C1QB, C1QC, C1S, C3, C4A, C4B, C5, C6, C7, CFB, CFH, CFI, CLU, CP, CPN2, F12, F2, FBLN1, FGA, FN1, GC, GSN, HBA1, HBB, HBG1, HBG2, HPX, HRG, IGLL1, ITIH1, ITIH2, ITIH3, ITIH4, KNG1, KRT1, KRT9, LUM, ORM1, ORM2, PF4, PGLYRP2, PI16, PLG, PPBP, PRDX2, RBP4, SAA4, SERPINA1, SERPINA3, SERPINA4, SERPINA6, SERPINA7, SERPINC1, SERPIND1, SERPINF1, SERPINF2, SERPING1, TF, THBS1, TTR, VTN

Column: 41598_2020_76689_MOESM1_ESM.xlsx-G09P-Ensembl_Gene_ID
Caption: consideration to an aligned condition with a probability density distribution close to the normal (**A**)  Supplementary Information 1
Genes (79): A1BG, A2M, AFM, AFP, AGT, AHSG, ALB, AMBP, APOA1, APOA2, APOA4, APOB, APOC2, APOC3, APOD, APOE, APOH, AZGP1, C1QB, C1QC, C1R, C1S, C3, C5, C6, C7, CDC5L, CFH, CFI, CLEC3B, CLU, CP, CPN2, CST3, F12, F2, FBLN1, FGA, FN1, GC, GSN, HBA1, HBB, HBG1, HBG2, HPX, HRG, IGLL1, ITIH1, ITIH2, ITIH3, ITIH4, KNG1, KRT1, LGALS3BP, LRG1, LUM, ORM1, ORM2, PF4, PGLYRP2, PI16, PLG, PON1, PPBP, RBP4, SAA4, SERPINA1, SERPINA3, SERPINA6, SERPINA7, SERPINC1, SERPIND1, SERPINF2, SERPING1, TF, THBS1, TTR, VTN

Column: 41598_2020_76689_MOESM1_ESM.xlsx-G09P-Gene_Name
Caption: consideration to an aligned condition with a probability density distribution close to the normal (**A**)  Supplementary Information 1
Genes (84): A1BG, A2M, AFM, AFP, AGT, AHSG, ALB, AMBP, APOA1, APOA2, APOA4, APOB, APOC2, APOC3, APOD, APOE, APOH, APOM, AZGP1, C1QB, C1QC, C1R, C1S, C3, C4A, C4B, C5, C6, C7, CDC5L, CFB, CFH, CFI, CLEC3B, CLU, CP, CPN2, CST3, F12, F2, FBLN1, FGA, FN1, GC, GSN, HBA1, HBB, HBG1, HBG2, HPX, HRG, IGLL1, ITIH1, ITIH2, ITIH3, ITIH4, KNG1, KRT1, LGALS3BP, LRG1, LUM, ORM1, ORM2, PF4, PGLYRP2, PI16, PLG, PON1, PPBP, RBP4, SAA4, SERPINA1, SERPINA3, SERPINA6, SERPINA7, SERPINC1, SERPIND1, SERPINF1, SERPINF2, SERPING1, TF, THBS1, TTR, VTN

Column: 41598_2020_76689_MOESM1_ESM.xlsx-G10P-Ensembl_Gene_ID
Caption: consideration to an aligned condition with a probability density distribution close to the normal (**A**)  Supplementary Information 1
Genes (90): A1BG, A2M, ACTB, AFM, AFP, AGT, AHSG, ALB, AMBP, APCS, APOA1, APOA2, APOA4, APOB, APOC1, APOC2, APOC3, APOD, APOE, APOH, AZGP1, C1QA, C1QB, C1QC, C1R, C1S, C3, C5, C6, C7, CFH, CFI, CLU, CP, CPN2, F12, F2, FBLN1, FGA, FGB, FN1, GAPDH, GC, GSN, HBA1, HBB, HBG1, HBG2, HPX, HRG, IGFALS, IGLL1, ITIH1, ITIH2, ITIH3, ITIH4, KNG1, KRT1, KRT10, LGALS3BP, LRG1, LUM, ORM1, ORM2, PF4, PFN1, PGLYRP2, PI16, PLG, PON1, PPBP, PRDX2, RBP4, SAA4, SERPINA1, SERPINA3, SERPINA4, SERPINA6, SERPINA7, SERPINC1, SERPIND1, SERPINF2, SERPING1, TAGLN2, TF, THBS1, TMSB4X, TTR, VTN, YWHAZ

Column: 41598_2020_76689_MOESM1_ESM.xlsx-G10P-Gene_Name
Caption: consideration to an aligned condition with a probability density distribution close to the normal (**A**)  Supplementary Information 1
Genes (95): A1BG, A2M, ACTB, AFM, AFP, AGT, AHSG, ALB, AMBP, APCS, APOA1, APOA2, APOA4, APOB, APOC1, APOC2, APOC3, APOD, APOE, APOH, APOM, AZGP1, C1QA, C1QB, C1QC, C1R, C1S, C3, C4A, C4B, C5, C6, C7, CFB, CFH, CFI, CLU, CP, CPN2, F12, F2, FBLN1, FGA, FGB, FN1, GAPDH, GC, GSN, HBA1, HBB, HBG1, HBG2, HPX, HRG, IGFALS, IGLL1, ITIH1, ITIH2, ITIH3, ITIH4, KNG1, KRT1, KRT10, LGALS3BP, LRG1, LUM, ORM1, ORM2, PF4, PFN1, PGLYRP2, PI16, PLG, PON1, PPBP, PRDX2, RBP4, SAA4, SERPINA1, SERPINA3, SERPINA4, SERPINA6, SERPINA7, SERPINC1, SERPIND1, SERPINF1, SERPINF2, SERPING1, TAGLN2, TF, THBS1, TMSB4X, TTR, VTN, YWHAZ
